Paper: PMC7563092
Source: Rummagene, which extracts columns of genes from supplementary tables. Genes are given as human symbols even where the study used another organism, and not in the table's order.

Column: BMRI2020-5491963.nxml--Gene_name
Caption: top 20 gene types to illustrate the interrelations instead of the whole gene types (**Table 2**)  List of top 20 genes in the datasetsFLT3MTORMAP2K1PTENBRCA1BRAFBRCA2KITKRASRET
Genes (10): ALK CDKN2A EGFR ERBB2 FGFR2 PDGFRA PIK3CA TP53 TSC2 VHL

Column: BMRI2020-5491963.nxml--Gene_name_1
Caption: top 20 gene types to illustrate the interrelations instead of the whole gene types (**Table 2**)  List of top 20 genes in the datasetsFLT3MTORMAP2K1PTENBRCA1BRAFBRCA2KITKRASRET
Genes (10): BRAF BRCA1 BRCA2 FLT3 KIT KRAS MAP2K1 MTOR PTEN RET
